Paper: PMC5929158
Source: Rummagene, which extracts columns of genes from supplementary tables. Genes are given as human symbols even where the study used another organism, and not in the table's order.

Column: NIHMS961951-supplement-7.xlsx-Jurkat-Unnamed_3
Caption: CTCF-bound site, which in turn could serve to interact with the MYC CTCF site (**Table S6**)
Genes (430): AAMP ABT1 ACBD4 ACSS2 AFTPH AHDC1 ALG10B ALG3 ALKBH2 ANKRD36C ANKRD39 ANKRD44 APBA3 APMAP ARHGAP21 ARHGAP30 ARHGDIA ARHGEF17 ARHGEF7 ARID2 ARK2N ASGR1 ATG16L2 ATN1 ATP2C1 ATP5MC2 ATP5MJ ATP6V1A ATXN7L3B B4GALNT1 BAZ2A BCL11B BCL2 BCL2L1 BCL6 BCR BHLHE23 BIRC2 BRF2 BTG1 C12orf57 C19orf12 C1orf50 CA11 CARMIL2 CASP8 CASTOR1 CBFA2T3 CCDC85B CD164 CD6 CD8A CD96 CDH24 CDK13 CDK17 CDK6 CDK9 CDS2 CEBPB CEBPE CENPL CEP135 CEP95 CFL1 CHD1L CHMP7 CHST11 CHST2 CILK1 CLPB CMTM3 CNEP1R1 COCH COL9A2 COMTD1 COQ2 CORO6 COXFA4L2 CRELD1 CSK CTDSP1 CYRIB DARS2 DCTPP1 DDIT4 DDX18 DDX20 DDX23 DDX5 DEF6 DGKA DHRS13 DHRS3 DIAPH1 DIP2B DNPH1 DUSP1 DYRK3 E2F3 EEF2 EEIG2 EID2B EIF3F ELK4 ELOVL4 EML2 ENOSF1 EPOP EPOR ERP29 ESPL1 ESS2 ETS2 EXOG FAM133B FAM241B FAM32A FAM53B FAM89B FAT1 FBXL19 FBXO34 FBXO43 FEM1A FGD6 FHIP2A FIBP FLNB FLT3LG FMNL1 FNDC8 FOXD2 FOXO3 FUT8 FYN GABPB2 GATAD1 GCNT4 GGT7 GLI1 GMIP GNAI3 GNPDA1 GPR108 GPR3 GPRC5B GRB2 GRK5 GSE1 GSK3A GSS GSTA4 H2AC20 H2BC21 HASPIN HAX1 HDDC3 HEXIM1 HIPK1 HIPK2 HIVEP2 HNRNPUL1 HOOK2 HOXC10 HS1BP3 IGFBP6 IKZF2 IMP3 INTS1 IPO13 IQGAP2 IRF9 IRGQ ISG20L2 ITGA4 JADE2 JUN KAT5 KCNK5 KLC2 KLHL12 KRI1 KRTCAP2 LASP1 LCOR LCP1 LIMD1 LIME1 LPCAT3 LRIG2 LRP8 LRRC8C LYSMD3 LZIC LZTS2 MAL MAN2C1 MAP3K5 MAPK14 MAPKAPK3 MARK2 MED11 METAP1 METTL25B MIDEAS MLF2 MND1 MRPL23 MRPL38 MRPL39 MRPL54 MRPS12 MRPS33 MTF2 MTFP1 MTHFS MUS81 MYB MYC MYCBP2 MYL12A NAA50 NCBP2 NCK1 NCR3LG1 NDST3 NDUFA6 NDUFAF4 NDUFB6 NDUFB7 NEK7 NETO2 NFE2L2 NFIL3 NFU1 NHEJ1 NIPAL3 NLRX1 NMB NMNAT1 NQO2 NR4A1 NUDT17 NUDT8 NUP205 OMA1 ORAI1 OSGIN1 OVCA2 P3H1 PAFAH2 PAGR1 PARP3 PCBD2 PCNA PCNX1 PCOLCE PDE3B PDGFC PDS5A PDS5B PEX26 PFKFB2 PHF12 PHF19 PIGO PIGV PLCD3 PLEKHF1 PLEKHG2 PLEKHH3 PMP22 PMPCB PNKD POLR3B POLR3E POP7 POU2F1 PPP1R16B PPP1R1C PPP1R3B PPP3R1 PRDM4 PRIM2 PRKAB1 PRMT1 PRMT2IP PRPF18 PRR7 PSMA1 PSMC3IP PSMC4 PTBP3 PTGER4 PTP4A2 PVRIG PXK PYGO2 PYM1 RAB37 RAD51D RAI1 RALGDS RAPGEF1 RASGRP2 RBM17 RBM45 RBM4B REEP4 RGMB RHOF RHOG RHOU RIGI RPL18A RPL38 RPP25L RPS19 RPS19BP1 RRM2 RRP9 RSAD1 RTN4 RUFY3 RUSC1 S100A2 SACK1D SART3 SCAND1 SCRN2 SEC13 SEC31B SELL SEMA3G SF3A2 SH2B1 SH3BGRL3 SHQ1 SIK2 SIRT5 SLC11A2 SLC27A5 SLC2A3 SLC2A4RG SLC2A9 SLC33A2 SLC35B1 SLC6A6 SLC7A5 SMAGP SMTN SNAPC4 SNRPE SOCS1 SORL1 SPRY1 SPSB4 SSH2 ST3GAL1 STAG1 STARD10 STAT6 STIM1 STK17A STK39 SUDS3 TAF15 TAGAP TAMALIN TFAM TFAP2C TIMCC TIMM22 TIMM44 TIPARP TK2 TM7SF2 TMEM116 TNFRSF14 TNFRSF21 TOMM40L TOP2A TP53I3 TPI1 TRAPPC5 TRIB2 TSPOAP1 TSSC4 TTC24 TUFM TYMS TYRO3 UBA1 UBASH3B UBE2L6 UBE2Q1 UBTD2 UBTF UCK2 UHRF1 ULK3 UNC45A UROD USO1 UST UTP3 VEZT VSIR WDR18 WDR73 XTBD1 XYLB YARS2 YOD1 ZBTB39 ZBTB45 ZNF219 ZNF341 ZNF354A ZNF491 ZNF576 ZNF593 ZNF616 ZNF639 ZNF778 ZNF786 ZNF839 ZNRD2 ZSWIM7

Column: NIHMS961951-supplement-7.xlsx-HCT116-GeneName
Caption: CTCF-bound site, which in turn could serve to interact with the MYC CTCF site (**Table S6**)
Genes (847): AAAS ABCD4 ABHD16B ABHD6 ABL1 ABT1 ABTB2 ACAD9 ACBD4 ACIN1 ACO1 ACOT7 ACSS2 ACTL6A ACTR1A ADAM15 ADAM19 ADCK2 ADGRB2 AFTPH AHDC1 AHNAK ALAD ALG3 ALKBH5 ALOXE3 ALS2CL ANAPC1 ANG ANKRD39 ANKRD46 ANKRD6 ANKS6 AP1G2 AP1S1 AP2S1 APBB2 APMAP APOO ARHGAP42 ARHGAP45 ARHGEF1 ARID3A ARID4B ARPC3 ARPC4 ARSG ASIC1 ASS1 ATF5 ATG101 ATG4D ATOSB ATP2B4 ATP5MC1 ATP5MC2 ATP5PD ATP6V1A ATP6V1G1 ATP8B2 B4GALT3 BAIAP2L1 BAMBI BBC3 BCAR3 BCL2L1 BCL9L BCR BCS1L BDNF BECN1 BHLHE40 BHLHE41 BLTP2 BNIP3L BOLA3 BORCS6 BRPF1 BRPF3 BSDC1 BSG BUD31 C11orf24 C11orf71 C12orf57 C17orf58 C1orf115 C4orf36 C6orf89 CABLES1 CACNB1 CALCB CALM1 CAMTA2 CAP1 CAPN7 CASTOR1 CASZ1 CAVIN1 CBL CBLC CC2D1A CCDC125 CCDC137 CCDC51 CCDC71L CCDC9B CCNE2 CDC42EP2 CDC42EP4 CDCA4 CDH22 CDIPT CDK5RAP3 CDKN1A CDS2 CEBPB CELSR1 CENPO CEP295 CEP89 CFAP20 CGB7 CGN CHCHD4 CHCHD5 CHD3 CIB2 CIMAP1B CIMIP2C CLDN23 CLDN4 CLDN9 CLEC16A CLINT1 CLPB CLPTM1 CLU CMTM8 CNNM2 COA5 COG1 COL1A1 COMT COPS9 COPZ1 COXFA4L2 CPLANE2 CPNE2 CPOX CPT1B CREB3 CREG1 CRIM1 CRY1 CRY2 CRYM CSAD CTXN1 CUL2 CUL5 CUL7 CXCL3 CYS1 CYSRT1 CYSTM1 CYTH3 DAG1 DCTN6 DDOST DDX17 DDX20 DDX27 DDX47 DDX54 DECR1 DEDD DENND3 DEXI DHDDS DHPS DHRS13 DHRS7B DHX38 DHX40 DMAP1 DNAJC22 DNM2 DOCK6 DPF1 DPH1 DPP7 DPP9 DPY19L4 DPYSL2 DPYSL5 DRG2 DUSP23 DUSP5 DYNLL1 DZIP1L E2F3 EDC4 EFNA4 EFNB1 EIF1 EIF1B EIF2B5 EIF3B EIF3I EIF4A1 ELF3 ELOF1 ELOVL1 ELP6 EME1 EMG1 EPB41L4B EPHA1 EPOP EPS8L1 ERBB2 ERCC5 ERI1 ESPL1 ESPN ETFB EVA1C F2R FAAP100 FAM167A FAM241B FAM32A FAM8A1 FBL FBXL19 FBXO24 FBXO6 FDX1 FDXR FEM1A FIBCD1 FITM2 FKBP1A FKBP4 FLNB FMNL1 FNDC8 FOXD2 FOXK1 FRS3 FTH1 FXYD1 GAD1 GADD45B GALE GALK1 GAREM2 GATAD1 GBA2 GDF11 GDPD5 GEM GEMIN8 GGCX GGPS1 GGT7 GINS4 GJC1 GJD3 GLIS2 GMPPA GNAI2 GNAI3 GNPTAB GOLT1A GOT1 GPATCH4 GPR3 GPR35 GPRC5B GPRIN1 GRB2 GRHL3 GRIN2B GRK2 GRK5 GRPEL1 GSS GSTO2 GSTP1 GTF3A GTF3C2 H1-2 HAPLN3 HASPIN HBEGF HCFC1R1 HDAC7 HECTD1 HES2 HEXD HIBCH HINT3 HIP1R HMGXB3 HNRNPA0 HNRNPLL HNRNPUL1 HOOK2 HPS6 HROB HSD17B14 HSPA9 IER5L IFIT5 IFT22 IGSF8 IGSF9 INAFM2 ING4 INHBE INTS4 INTS5 INTS8 IQCN IRF2BP1 IRGQ ISG20L2 ISL2 ITFG2 ITPRIPL2 JADE2 KANTR KAT2A KCNF1 KCNN4 KCNS3 KCTD2 KDF1 KEAP1 KHDRBS3 KHNYN KIF26A KIFC2 KLC2 KLF10 KLHDC10 KLK10 KMT5B KMT5C KNL1 KRT7 KRTCAP2 KYAT1 LAD1 LAMC3 LAMTOR4 LAMTOR5 LAPTM4B LARP7 LAT2 LATS1 LCN2 LIG3 LINGO1 LIPE LMBR1L LNX1 LOC102724594 LPIN1 LPIN3 LRCH4 LRP1 LRP10 LRRC59 LRRC8A LSM11 LSM5 LTBP2 LZTS3 MADD MAP1S MAP2K3 MAP4K5 MAPK13 MAPK3 MAPKAPK3 MARK2 MARVELD1 MBOAT7 MDGA1 MEAF6 MEAK7 MEGF6 MESP1 METTL25B METTL2A MFGE8 MGAT1 MIB2 MICAL2 MIEN1 MKKS MLEC MLLT1 MMP24OS MMRN2 MOB3C MPST MPV17 MPV17L2 MPZL2 MRPL16 MRPL27 MRPL38 MRPL46 MRPS11 MRPS23 MT2A MTCL2 MTFP1 MTFR1L MTNAP1 MVD MVP MXD3 MXI1 MYBBP1A MYC MYO10 MYOF NAA20 NAA38 NAA50 NAB2 NABP2 NACC1 NANS NAPSA NBL1 NDUFB6 NDUFB7 NDUFB8 NDUFS2 NDUFS7 NES NFE2L2 NFKBIA NFKBIB NFYA NGDN NHERF1 NIBAN2 NLRX1 NOLC1 NOP2 NPC2 NPLOC4 NR1H3 NR4A1 NRF1 NRGN NRP1 NSUN5 NT5E NTHL1 NUAK2 NUB1 NUCKS1 NUDT3 NUDT8 NUP62 NYAP1 ODAD1 OGFOD3 OLFML2A OPA3 ORAI1 OSGIN1 OTUB2 OXLD1 P2RX4 P2RY2 PABPC1 PAGR1 PAK6 PARL PCBP1 PCDH1 PCDHGA10 PCM1 PCNA PCOLCE PCSK7 PDAP1 PDGFC PEAR1 PERP PEX26 PEX39 PFKL PHACTR4 PHB1 PHB2 PHF12 PIGY PIM1 PINK1 PINX1 PIP5KL1 PIR PLAUR PLCD3 PLEKHG2 PLEKHG4 PLEKHG5 PLOD3 PLRG1 PMVK POC1A POLE3 POLG2 POLR3H POP5 PPA1 PPM1J PPOX PPP1R15A PPP1R37 PPP1R3B PPP1R3E PRDX1 PRICKLE4 PRKAG2 PRKCG PRMT1 PRPH PRSS22 PSMA7 PSMB4 PSMB7 PSMD11 PSMG3 PTGR1 PTP4A2 PTPN6 PTPRU PTRHD1 PUF60 PXDN PYCR2 R3HCC1 RAB14 RAB21 RAB25 RAB29 RAB37 RAB3A RABAC1 RAD9A RAP2B RAPGEF1 RARG RASSF1 RASSF3 RBBP6 RBIS RBM22 RBM25 RBM28 RBM7 RBMS2 RBPMS RBSN RCC2 RELT RETREG3 RFX5 RGP1 RGS16 RGS3 RIPK4 RNASE4 RNF114 RNF126 RNF14 RNF214 RNF41 RNPEP RPL11 RPL19 RPL24 RPL30 RPL31 RPL7L1 RPP14 RPP25L RPS19BP1 RPS26 RRAD RTN4R RTN4RL1 RTN4RL2 RUNX3 RUVBL1 S100A10 SAAL1 SAE1 SAMD4B SART1 SART3 SCAND1 SCO2 SCRN2 SDHAF1 SDHB SEC14L1 SEC16A SELENON SEMA4C SF3B2 SFR1 SFT2D3 SGTA SH2D6 SIDT2 SIK2 SIPA1L3 SIRT2 SKI SLC16A5 SLC17A7 SLC1A5 SLC25A28 SLC25A38 SLC25A39 SLC26A2 SLC27A5 SLC29A2 SLC35B1 SLC35E4 SLC39A10 SLC39A11 SLC39A3 SLC45A1 SLC48A1 SLC6A9 SLC8B1 SLC9A5 SLX4IP SMC3 SMCR8 SMNDC1 SMTN SMUG1 SMYD5 SNAI1 SNAI3 SNAPC3 SNAPC4 SNCG SNIP1 SNRPA1 SOX9 SP2 SP6 SPAG7 SPATA20 SPEG SPHK1 SPOP SPR SPRYD4 SPSB1 SRGAP1 SRP9 SRSF9 SRXN1 SS18L1 SSBP4 STAG1 STARD3 STAT6 STC2 STRIP1 STX4 STXBP1 STXBP3 SUFU SUOX SURF6 SYBU SYS1 SYT17 SYTL1 SYVN1 TACO1 TADA3 TAF15 TANGO6 TBC1D14 TBC1D8 TCHP TCN2 TEC TESK2 TEX2 TEX264 TFAP4 TFRC TGFB1 TGIF1 THOC6 THOP1 TIAL1 TIGD6 TIMCC TIMM10 TIMM44 TINAGL1 TJP3 TLK2 TLN1 TMA7 TMC5 TMC6 TMCO6 TMED1 TMED4 TMEM101 TMEM161A TMEM170A TMEM201 TMEM216 TMEM234 TMEM43 TMEM51 TMEM92 TMPRSS9 TMUB2 TOR2A TOR3A TPM4 TRA2B TRAF7 TRIB3 TRIM21 TRIM41 TRIO TRMT1 TRNP1 TSC2 TSC22D4 TSEN34 TST TTC19 TTC9B TTPAL TUBG1 TUBGCP4 TUBGCP6 TUT4 TVP23B TWF2 TXNL4B TYMP TYW2 U2AF1 U2AF2 U2SURP UBASH3B UBE2B UBE2L6 UBE2O UBE2Q1 UBE2Z UBQLN4 UBTD2 UBXN1 UFSP1 UHRF1 ULBP3 UNC5B UNC5CL UQCC2 UROD USP36 UTP3 VCF1 VDAC1 VEGFA VEZF1 VGF VMAC VPS18 VPS37B VPS37D VSIR VWA5B2 WDR45 WDR62 WDR83 WDR83OS WHRN WNT10B WWC1 XKR8 XPO7 YBX3 YOD1 YPEL2 YTHDF1 ZBED11 ZBTB39 ZBTB45 ZBTB47 ZBTB5 ZCCHC24 ZDHHC18 ZFP36 ZFTRAF1 ZFYVE9 ZGRF1 ZMAT3 ZNF121 ZNF142 ZNF195 ZNF219 ZNF276 ZNF335 ZNF440 ZNF576 ZNF580 ZNF639 ZNF652 ZNF672 ZNF703 ZNF740 ZNF79 ZNF821 ZNF839 ZNHIT1 ZNRF2 ZSCAN29 ZSWIM7 ZYX

Column: NIHMS961951-supplement-7.xlsx-K562-GeneName; NIHMS961951-supplement-3.xlsx-K562-Table_S2_Transcripton_start_sites_with_putative_enhancer_docking_sites_K562_data_Related_to_figure_5
Caption: CTCF-bound site, which in turn could serve to interact with the MYC CTCF site (**Table S6**)
Genes (607): ABHD8 ABT1 ACADVL ACIN1 ADAM15 ADGRB3 AFDN AFF1 AFTPH AGRP AHCYL1 AKAP19 AKAP8L ALDOA ANKRD36B APEH APOE ARG2 ARHGEF12 ARK2N ARL2 ARL4A ARMC5 ARPC3 ARRDC2 ASAP2 ASB6 ASNSD1 ATF3 ATF6 ATG16L2 ATG4D ATM ATP2C1 ATP5F1D ATP5MC2 ATP6V0A1 ATP6V1F ATP8B2 AURKAIP1 BACH1 BAMBI BCL6B BCR BCS1L BEND6 BEST1 BHLHE40 BLVRB BMP1 BPTF BRPF3 BYSL C12orf57 C1QBP C6orf89 CACYBP CAPN2 CBLL1 CBX2 CBX4 CCDC124 CCDC142 CCDC71L CCDC85B CCNDBP1 CCS CCT2 CDC20 CDC37 CDC42EP1 CDK9 CDKN1A CDS2 CEBPB CENPO CENPS-CORT CEP95 CFAP58 CFL1 CHAF1A CHMP6 CHMP7 CISD3 CIZ1 CKB CLCF1 CLEC11A CLPTM1 CMBL CNEP1R1 CNNM2 COA7 COG1 COMT COPZ1 COQ10A CORO1C CORO2A COX14 CPED1 CPNE7 CPSF1 CRBN CREB3 CTDSP1 CUX1 CYSRT1 DAZAP1 DCLRE1B DDIT4 DDX20 DDX21 DDX23 DDX47 DDX55 DECR1 DEF6 DENR DGCR6L DHH DIP2B DLG3 DNAJB2 DPP3 DRC8 DTWD2 DUSP23 DYNLL1 DYRK3 E2F3 EEF1A1 EEF2 EEIG2 EGR1 EHBP1L1 EHD2 EIF4EBP1 EMC10 EPB41 EPHB6 ERBIN ERP29 ESRRA EVI5L EXO1 EXOG EXT2 F2R FADS1 FADS2 FAM110D FAM149B1 FAM216A FAM32A FAM89B FAM91A1 FANCI FASN FBL FBRS FBXL19 FBXL8 FBXO6 FDX1 FEM1A FERMT3 FGFR4 FITM2 FNTB FOXA3 FOXD2 FPGS FUCA2 FXYD5 G3BP1 GABPB2 GAPVD1 GET1 GFER GFI1B GIGYF1 GINS4 GNAI3 GNPTAB GORASP2 GP1BB GPAT4 GPR146 GPR3 GPR37L1 GRB2 GRN GSE1 GSK3A H2AC20 H2AC25 H2BC17 H2BC26 H3-3A HAX1 HBP1 HBQ1 HEBP2 HES1 HEXIM1 HINT3 HMG20A HMGA1 HMX3 HNRNPA0 HNRNPA2B1 HNRNPL HNRNPUL1 HOXC8 HPCAL1 HROB HSD3B7 IBA57 ICAM1 IER2 IFI6 IGFBP4 IL6 INAFM2 INHBE INKA1 IPO9 IQANK1 IQGAP2 IRAK2 ISG20L2 ISL2 ISY1 JADE1 JADE2 JARID2 KANTR KAT5 KAZALD1 KCTD11 KHK KHNYN KIF1B KIF20A KIF22 KISS1R KLC2 KLF1 KLHDC10 KLHL12 KLHL18 KMT2B KRT8 LAMTOR2 LCOR LETMD1 LGALS12 LIMD1 LIMK2 LMTK2 LOC728743 LPIN3 LRRC42 LRRC45 LRRC61 LRRC8C LSG1 LSR LTBP1 LTBP4 LYL1 LZTR1 LZTS2 MAP1LC3B MAP2K7 MAP3K4 MAP4K4 MAPKAPK3 MAPRE3 MARCKSL1 MARK2 MARK4 MARS2 MAST1 MDK MEAK7 MEGF8 METAP1 METTL25B MGRN1 MIF MISP3 MLF2 MLLT11 MND1 MRM1 MRPL34 MRPL4 MRPS2 MTDH MTFR1 MUS81 MXD3 MXI1 MYB MYC MYEOV MYL12A MYLIP MYORG MYRF N4BP2 NABP2 NAT1 NCAPG NCOA3 NCOA7 NDE1 NDUFAF6 NDUFAF8 NDUFB3 NECAP2 NECTIN2 NEK8 NHSL3 NIPAL3 NIPBL NME4 NMNAT1 NOP53 NOXA1 NPAS1 NPM3 NRF1 NSUN4 NTRK1 NUDT3 NUP205 ORAI1 OSGIN1 OXSR1 P2RX4 PACS1 PAGR1 PARP14 PARP3 PCBD2 PCCB PDE8A PDS5B PDXP PEX26 PFKL PGAM1 PHAX PHLPP1 PIEZO1 PIGV PIK3CA PIK3R2 PIM1 PINK1 PIP5K1A PLCB3 PLCG1 PLEKHG2 PLEKHG4 PLK3 PMPCB PNKD PNMT POLR2C POLR3B POP7 PPARD PPIB PPM1F PPP1CB PPP1R3B PPP1R9B PRICKLE4 PRIM2 PRKAB1 PRKAG1 PRKCB PRKCSH PRMT2IP PRPF38A PRPF4 PRPF40B PSMB7 PSMD3 PSMD4 PTK2B PTP4A2 PTPN6 QKI QTRT1 RAB13 RAB27A RAB5IF RAB8A RAC3 RAD54L RARA RASSF3 RBBP5 RBM15B RBM17 RBM38 RBM45 RBM4B RCC1 RCC2 RDH10 RELL2 REX1BD RHOC RHOT1 RNASEH2B RNF126 RNF141 RNF214 RNF41 ROM1 RPIA RPL10 RPL10A RPL11 RPL18A RPL36 RPL38 RPL41 RPL5 RPL7 RPL7L1 RPS19BP1 RRM2 RSAD1 RUSC1 S100A1 S1PR2 SACK1D SAMD8 SAT1 SCAND1 SDF2L1 SERPINH1 SF3A2 SGF29 SGPL1 SH2B3 SH2D6 SH3BGRL3 SHROOM1 SIK2 SIRT5 SIX5 SLC24A1 SLC25A1 SLC25A45 SLC25A5 SLC26A2 SLC27A4 SLC29A1 SLC2A3 SLC2A4 SLC30A1 SLC35E4 SLC39A13 SLC39A14 SLC48A1 SLC60A2 SLC61A1 SLC7A5 SLC7A6 SMAGP SMARCD1 SMTN SNAI1 SNRPE SNX10 SNX22 SOCS2 SP1 SPHK1 SPNS1 SPR SRF SRP9 SRSF9 SSBP4 SSNA1 SSU72 STAG2 STAMBP STARD3 STIM1 STK17A STMP1 STX16 STX3 SUDS3 SUFU SUOX SYNJ2 SYS1 TAF10 TAF15 TAF1B TBC1D24 TBXAS1 TEDC1 TEX264 TFAM TGIF1 TIGD2 TIGD3 TIMM22 TIMM44 TIPARP TIPE2 TIPRL TLCD1 TLCD4 TLCD4-RWDD3 TMCO6 TMEM158 TMEM167B TMEM179B TMOD1 TMPO TNFAIP3 TNNI3 TNNT1 TNPO1 TOMM6 TP53I13 TPM1 TRAPPC5 TRIB1 TRIB2 TRIM14 TRIP10 TRPV2 TSC22D2 TSC22D4 TSEN54 TSLIG3C TSPAN32 TSSC4 TTC31 TTC7A TTYH2 TUBB2A U2AF1 U2AF2 UBA1 UBE2K UBE4B UBR2 UBR3 UBTF UBXN1 UCK2 UHRF1 UNC45A UROD USB1 USF2 USP27X USP42 VEGFA VEZT VPS18 VPS4A WDR18 WDR62 WDR81 WDR83 WNK1 WRAP53 WRNIP1 XYLB YARS2 YEATS4 YKT6 YRDC ZBTB42 ZBTB45 ZBTB7B ZC3H12C ZDHHC5 ZFX ZFYVE9 ZGPAT ZMIZ1 ZNF440 ZNF449 ZNF593 ZNF639 ZNF771 ZNF839 ZNRD2 ZNRF1 ZSCAN20

Column: NIHMS961951-supplement-3.xlsx-Jurkat-Table_S2_Transcripton_start_sites_with_putative_enhancer_docking_sites_Jurkat_data_Related_to_figure_5
Caption: TSSs with a nearby CTCF site that loops to an active enhancer (Figure 5A; **Table S2**)
Genes (432): AAMP ABT1 ACBD4 ACSS2 AFTPH AHDC1 ALG10B ALG3 ALKBH2 ANKRD36C ANKRD39 ANKRD44 APBA3 APMAP ARHGAP21 ARHGAP30 ARHGDIA ARHGEF17 ARHGEF7 ARID2 ARK2N ASGR1 ATG16L2 ATN1 ATP2C1 ATP5MC2 ATP5MJ ATP6V1A ATXN7L3B B4GALNT1 BAZ2A BCL11B BCL2 BCL2L1 BCL6 BCR BHLHE23 BIRC2 BRF2 BTG1 C12orf57 C19orf12 C1orf50 CA11 CARMIL2 CASP8 CASTOR1 CBFA2T3 CCDC85B CD164 CD6 CD8A CD96 CDH24 CDK13 CDK17 CDK6 CDK9 CDS2 CEBPB CEBPE CENPL CENPS-CORT CEP135 CEP95 CFL1 CHD1L CHMP7 CHST11 CHST2 CILK1 CLPB CMTM3 CNEP1R1 COCH COL9A2 COMTD1 COQ2 CORO6 COXFA4L2 CRELD1 CSK CTDSP1 CYRIB DARS2 DCTPP1 DDIT4 DDX18 DDX20 DDX23 DDX5 DEF6 DGKA DHRS13 DHRS3 DIAPH1 DIP2B DNPH1 DUSP1 DYRK3 E2F3 EEF2 EEIG2 EID2B EIF3F ELK4 ELOVL4 EML2 ENOSF1 EPOP EPOR ERP29 ESPL1 ESS2 ETS2 EXOG FAM133B FAM241B FAM32A FAM53B FAM89B FAT1 FBXL19 FBXO34 FBXO43 FEM1A FGD6 FHIP2A FIBP FLNB FLT3LG FMNL1 FNDC8 FOXD2 FOXO3 FUT8 FYN GABPB2 GATAD1 GCNT4 GGT7 GLI1 GMIP GNAI3 GNPDA1 GPR108 GPR3 GPRC5B GRB2 GRK5 GSE1 GSK3A GSS GSTA4 H2AC20 H2BC21 HASPIN HAX1 HDDC3 HEXIM1 HIPK1 HIPK2 HIVEP2 HNRNPUL1 HOOK2 HOXC10 HS1BP3 IGFBP6 IKZF2 IMP3 INTS1 IPO13 IQGAP2 IRF9 IRGQ ISG20L2 ITGA4 JADE2 JUN KAT5 KCNK5 KLC2 KLHL12 KRI1 KRTCAP2 LASP1 LCOR LCP1 LIMD1 LIME1 LPCAT3 LRIG2 LRP8 LRRC8C LYSMD3 LZIC LZTS2 MAL MAN2C1 MAP3K5 MAPK14 MAPKAPK3 MARK2 MED11 METAP1 METTL25B MIDEAS MLF2 MND1 MRPL23 MRPL38 MRPL39 MRPL54 MRPS12 MRPS33 MTF2 MTFP1 MTHFS MUS81 MYB MYC MYCBP2 MYL12A NAA50 NCBP2 NCBP2AS2 NCK1 NCR3LG1 NDST3 NDUFA6 NDUFAF4 NDUFB6 NDUFB7 NEK7 NETO2 NFE2L2 NFIL3 NFU1 NHEJ1 NIPAL3 NLRX1 NMB NMNAT1 NQO2 NR4A1 NUDT17 NUDT8 NUP205 OMA1 ORAI1 OSGIN1 OVCA2 P3H1 PAFAH2 PAGR1 PARP3 PCBD2 PCNA PCNX1 PCOLCE PDE3B PDGFC PDS5A PDS5B PEX26 PFKFB2 PHF12 PHF19 PIGO PIGV PLCD3 PLEKHF1 PLEKHG2 PLEKHH3 PMP22 PMPCB PNKD POLR3B POLR3E POP7 POU2F1 PPP1R16B PPP1R1C PPP1R3B PPP3R1 PRDM4 PRIM2 PRKAB1 PRMT1 PRMT2IP PRPF18 PRR7 PSMA1 PSMC3IP PSMC4 PTBP3 PTGER4 PTP4A2 PVRIG PXK PYGO2 PYM1 RAB37 RAD51D RAI1 RALGDS RAPGEF1 RASGRP2 RBM17 RBM45 RBM4B REEP4 RGMB RHOF RHOG RHOU RIGI RPL18A RPL38 RPP25L RPS19 RPS19BP1 RRM2 RRP9 RSAD1 RTN4 RUFY3 RUSC1 S100A2 SACK1D SART3 SCAND1 SCRN2 SEC13 SEC31B SELL SEMA3G SF3A2 SH2B1 SH3BGRL3 SHQ1 SIK2 SIRT5 SLC11A2 SLC27A5 SLC2A3 SLC2A4RG SLC2A9 SLC33A2 SLC35B1 SLC6A6 SLC7A5 SMAGP SMTN SNAPC4 SNRPE SOCS1 SORL1 SPRY1 SPSB4 SSH2 ST3GAL1 STAG1 STARD10 STAT6 STIM1 STK17A STK39 SUDS3 TAF15 TAGAP TAMALIN TFAM TFAP2C TIMCC TIMM22 TIMM44 TIPARP TK2 TM7SF2 TMEM116 TNFRSF14 TNFRSF21 TOMM40L TOP2A TP53I3 TPI1 TRAPPC5 TRIB2 TSPOAP1 TSSC4 TTC24 TUFM TYMS TYRO3 UBA1 UBASH3B UBE2L6 UBE2Q1 UBTD2 UBTF UCK2 UHRF1 ULK3 UNC45A UROD USO1 UST UTP3 VEZT VSIR WDR18 WDR73 XTBD1 XYLB YARS2 YOD1 ZBTB39 ZBTB45 ZNF219 ZNF341 ZNF354A ZNF491 ZNF576 ZNF593 ZNF616 ZNF639 ZNF778 ZNF786 ZNF839 ZNRD2 ZSWIM7

Column: NIHMS961951-supplement-3.xlsx-HCT-116-Table_S2_Transcripton_start_sites_with_putative_enhancer_docking_sites_HCT-116_data_Related_to_figure_5
Caption: TSSs with a nearby CTCF site that loops to an active enhancer (Figure 5A; **Table S2**)
Genes (871): AAAS ABCD4 ABHD16B ABHD6 ABL1 ABT1 ABTB2 ACAD9 ACBD4 ACCS ACIN1 ACO1 ACOT7 ACSL3 ACSS2 ACTL6A ACTR1A ADAM15 ADAM19 ADCK2 ADGRB2 AFTPH AHDC1 AHNAK ALAD ALG3 ALKBH5 ALOXE3 ALS2CL ANAPC1 ANG ANKRD39 ANKRD46 ANKRD6 ANKS6 AP1G2 AP1S1 AP2S1 APBB2 APMAP APOO ARHGAP42 ARHGAP45 ARHGEF1 ARID3A ARID4B ARPC3 ARPC4 ARSG ASIC1 ASS1 ATF5 ATG101 ATG4D ATOSB ATP2B4 ATP5MC1 ATP5MC2 ATP5PD ATP6V1A ATP6V1G1 ATP8B2 ATP8B3 B4GALT3 BAIAP2L1 BAMBI BBC3 BCAR3 BCL2L1 BCL9L BCR BCS1L BDNF BECN1 BHLHE40 BHLHE41 BLTP2 BNIP3L BOLA3 BORCS6 BRPF1 BRPF3 BSDC1 BSG BUD31 C11orf24 C11orf71 C12orf57 C17orf58 C1orf115 C4orf36 C6orf89 CA13 CABLES1 CACNB1 CALCB CALM1 CAMTA2 CAP1 CAPN7 CASTOR1 CASZ1 CAVIN1 CBL CBLC CC2D1A CCDC125 CCDC137 CCDC51 CCDC71L CCDC9B CCNE2 CDC37L1 CDC42EP2 CDC42EP4 CDCA4 CDH22 CDIPT CDK5RAP3 CDKN1A CDS2 CEBPB CELSR1 CENPO CEP295 CEP89 CFAP20 CFL1 CGB7 CGN CHCHD4 CHCHD5 CHD3 CIB2 CIMAP1B CIMIP2C CLDN23 CLDN4 CLDN9 CLEC16A CLINT1 CLPB CLPTM1 CLU CMTM8 CNNM2 COA5 COG1 COL1A1 COMT COPS9 COPZ1 COXFA4L2 CPLANE2 CPNE2 CPOX CPT1B CREB3 CREG1 CRIM1 CRY1 CRY2 CRYM CSAD CTXN1 CUL2 CUL5 CUL7 CXCL3 CYS1 CYSRT1 CYSTM1 CYTH3 DAG1 DCTN6 DDOST DDX17 DDX20 DDX27 DDX47 DDX54 DECR1 DEDD DENND3 DEXI DHDDS DHPS DHRS13 DHRS7B DHX34 DHX38 DHX40 DMAP1 DNAJC22 DNM2 DOCK6 DPF1 DPH1 DPP7 DPP9 DPY19L4 DPYSL2 DPYSL5 DRG2 DUSP23 DUSP5 DYNLL1 DZIP1L E2F3 E2F5 EDC4 EFNA4 EFNB1 EIF1 EIF1B EIF2B5 EIF3B EIF3I EIF4A1 ELF3 ELOF1 ELOVL1 ELP6 EME1 EMG1 EMP2 EPB41L4B EPHA1 EPOP EPS8L1 ERBB2 ERCC5 ERI1 ESPL1 ESPN ETFB EVA1C F2R FAAP100 FAM167A FAM241B FAM32A FAM8A1 FBL FBXL19 FBXO24 FBXO6 FDX1 FDXR FEM1A FIBCD1 FITM2 FKBP1A FKBP4 FLNB FMNL1 FNDC8 FOXD2 FOXK1 FRS3 FTH1 FXYD1 GAD1 GADD45B GALE GALK1 GAREM2 GATAD1 GBA2 GDF11 GDPD5 GEM GEMIN8 GGCX GGPS1 GGT7 GINS4 GJC1 GJD3 GLIS2 GMIP GMPPA GNAI2 GNAI3 GNPTAB GOLT1A GOT1 GPATCH4 GPR3 GPR35 GPRC5B GPRIN1 GRB2 GRHL3 GRIN2B GRK2 GRK5 GRPEL1 GSS GSTO2 GSTP1 GTF3A GTF3C2 H1-2 HAPLN3 HASPIN HBEGF HCFC1R1 HDAC7 HECTD1 HES2 HEXD HIBCH HINT3 HIP1R HMGXB3 HNRNPA0 HNRNPLL HNRNPUL1 HOOK2 HPS6 HROB HS3ST1 HSD17B14 HSPA9 IER5L IFIT5 IFT22 IGSF8 IGSF9 INAFM2 ING4 INHBE INTS4 INTS5 INTS8 IQCN IRF2BP1 IRGQ ISG20L2 ISL2 ITFG2 ITPRIPL2 JADE2 JARID2 KANTR KAT2A KCNF1 KCNN4 KCNS3 KCTD2 KDF1 KEAP1 KHDRBS3 KHNYN KIF26A KIFC2 KLC2 KLF10 KLHDC10 KLK10 KMT5B KMT5C KNL1 KRT7 KRTCAP2 KYAT1 LAD1 LAMC3 LAMTOR4 LAMTOR5 LAPTM4B LARP7 LAT2 LATS1 LCN2 LIG3 LINGO1 LIPE LMBR1L LNX1 LOC102724594 LPIN1 LPIN3 LRCH4 LRP1 LRP10 LRRC59 LRRC8A LSM11 LSM5 LTBP2 LZTS3 MADD MAP1S MAP2K3 MAP4K5 MAPK13 MAPK3 MAPKAPK3 MARK2 MARVELD1 MBOAT7 MDGA1 MEAF6 MEAK7 MEGF6 MESP1 METTL25B METTL2A MFGE8 MGAT1 MIB2 MICAL2 MIEN1 MKKS MLEC MLLT1 MLLT6 MMP24OS MMRN2 MOB3C MPST MPV17 MPV17L2 MPZL2 MRPL16 MRPL27 MRPL38 MRPL46 MRPS11 MRPS23 MT2A MTCL2 MTFP1 MTFR1L MTNAP1 MVD MVP MXD3 MXI1 MYBBP1A MYC MYO10 MYOF NAA20 NAA38 NAA50 NAB2 NABP2 NACC1 NANS NAPSA NBL1 NDUFB6 NDUFB7 NDUFB8 NDUFS2 NDUFS7 NES NFE2L2 NFKBIA NFKBIB NFYA NGDN NHERF1 NIBAN2 NLRX1 NOLC1 NOP2 NPC2 NPLOC4 NR1H3 NR4A1 NRF1 NRGN NRP1 NSUN5 NT5E NTHL1 NUAK2 NUB1 NUCKS1 NUDT3 NUDT8 NUP62 NXPH4 NYAP1 ODAD1 OGFOD3 OLFML2A OPA3 ORAI1 OSGIN1 OTUB2 OXLD1 P2RX4 P2RY2 PABPC1 PAGR1 PAK6 PARL PCBP1 PCDH1 PCDHGA10 PCM1 PCNA PCOLCE PCSK7 PDAP1 PDGFC PEAR1 PERP PEX26 PEX39 PFKL PHACTR4 PHB1 PHB2 PHF12 PIGY PIM1 PINK1 PINX1 PIP5KL1 PIR PLAUR PLCD3 PLEKHG2 PLEKHG4 PLEKHG5 PLOD3 PLRG1 PMVK POC1A POLE3 POLG2 POLM POLR3H POP5 PPA1 PPM1J PPOX PPP1R15A PPP1R16A PPP1R37 PPP1R3B PPP1R3E PRDX1 PRICKLE4 PRKAG2 PRKCG PRMT1 PRPH PRSS22 PSMA7 PSMB4 PSMB7 PSMD11 PSMG3 PTGR1 PTP4A2 PTPN6 PTPRU PTRHD1 PUF60 PXDN PYCR2 PYGB R3HCC1 RAB14 RAB21 RAB25 RAB29 RAB37 RAB3A RABAC1 RAD9A RAP2B RAPGEF1 RARG RASSF1 RASSF3 RBBP6 RBIS RBM22 RBM25 RBM28 RBM7 RBMS2 RBPMS RBSN RCC2 RELT RETREG3 RFX5 RGP1 RGS16 RGS3 RIPK4 RNASE4 RNF114 RNF126 RNF14 RNF214 RNF41 RNPEP RPL11 RPL19 RPL24 RPL30 RPL31 RPL7L1 RPP14 RPP25L RPS19BP1 RPS26 RRAD RTN4R RTN4RL1 RTN4RL2 RUNX3 RUVBL1 S100A10 SAAL1 SAE1 SAMD4B SART1 SART3 SCAND1 SCO2 SCRN2 SDHAF1 SDHB SEC14L1 SEC16A SELENON SEMA4C SF3B2 SFR1 SFT2D3 SGTA SH2D6 SIDT2 SIK2 SIPA1L3 SIRT2 SKI SLC16A5 SLC17A7 SLC1A5 SLC25A15 SLC25A28 SLC25A38 SLC25A39 SLC26A2 SLC27A4 SLC27A5 SLC29A2 SLC35B1 SLC35E4 SLC39A10 SLC39A11 SLC39A3 SLC45A1 SLC48A1 SLC6A6 SLC6A9 SLC8B1 SLC9A5 SLFN5 SLX4IP SMC3 SMCR8 SMNDC1 SMPD2 SMTN SMUG1 SMYD5 SNAI1 SNAI3 SNAPC3 SNAPC4 SNCG SNIP1 SNRPA1 SOX9 SP2 SP6 SPAG7 SPATA20 SPEG SPHK1 SPOP SPR SPRYD4 SPSB1 SRGAP1 SRP9 SRSF9 SRXN1 SS18L1 SSBP4 STAG1 STARD3 STAT6 STC2 STRIP1 STX4 STXBP1 STXBP3 SUFU SUOX SURF6 SYBU SYS1 SYT17 SYTL1 SYVN1 TACO1 TADA3 TAF15 TANGO6 TBC1D14 TBC1D8 TCHP TCN2 TEC TESK2 TEX2 TEX264 TFAP2A TFAP4 TFRC TGFB1 TGIF1 THOC6 THOP1 TIAL1 TIGD6 TIMCC TIMM10 TIMM44 TINAGL1 TJP3 TLK2 TLN1 TMA7 TMC5 TMC6 TMCO6 TMED1 TMED4 TMEM101 TMEM161A TMEM170A TMEM201 TMEM216 TMEM234 TMEM43 TMEM51 TMEM92 TMPRSS9 TMUB2 TOR2A TOR3A TPM4 TRA2B TRAF7 TRIB3 TRIM21 TRIM41 TRIO TRMT1 TRNP1 TSC2 TSC22D4 TSEN34 TST TTC19 TTC9B TTPAL TUBG1 TUBGCP4 TUBGCP6 TUT4 TVP23B TWF2 TXNL4B TYMP TYW2 U2AF1 U2AF2 U2SURP UBASH3B UBE2B UBE2L6 UBE2O UBE2Q1 UBE2Z UBQLN4 UBTD2 UBXN1 UFSP1 UHRF1 ULBP3 UNC5B UNC5CL UQCC2 UQCRC2 UROD USP36 UTP3 VCF1 VDAC1 VEGFA VEZF1 VGF VMAC VPS18 VPS37B VPS37D VSIR VWA5B2 WDR45 WDR62 WDR83 WDR83OS WHRN WNT10B WWC1 XKR8 XPO7 YBX3 YOD1 YPEL2 YTHDF1 ZBED11 ZBTB39 ZBTB45 ZBTB47 ZBTB5 ZCCHC24 ZDHHC18 ZFP36 ZFTRAF1 ZFYVE9 ZGRF1 ZMAT3 ZNF121 ZNF142 ZNF195 ZNF219 ZNF276 ZNF335 ZNF440 ZNF576 ZNF580 ZNF639 ZNF652 ZNF672 ZNF703 ZNF740 ZNF79 ZNF821 ZNF839 ZNHIT1 ZNRF2 ZSCAN29 ZSWIM7 ZYX
